Paper: PMC10308021
Source: Rummagene, which extracts columns of genes from supplementary tables. Genes are given as human symbols even where the study used another organism, and not in the table's order.

Column: fmicb-14-1211795.pdf-7-Symbol_1; fmicb-14-1211795.nxml--Symbol_1
Caption: draw a network diagram (Figure 5C). 2 DEMs (α-D-glucose-1P and glutamate) involving 16 DEGs (**Table 2**)  Statistics of genes related to pigment synthesisPCK1IDH1icdAKGD1KGD2MDH1sdh1
Genes (5): DLST, OGDH, PCK1, MDH1, IDH1
